Paper: PMC4696130
Source: Rummagene, which extracts columns of genes from supplementary tables. Genes are given as human symbols even where the study used another organism, and not in the table's order.

Column: 12885_2015_Article_2037.nxml--Wnt_target_genes
Caption: targeted (four siRNAs per gene) and three independent experiments were performed. Cells were immunolabeled 7**2**  List of the five genes identified by HT screening as important for the cellular fitness of high β-catenin signaling cells (HuH6) but not for low β-catenin signaling (HuH6shCTNNB1 + Dox) cells. All siRNAs with a median RZ-scores < −2 or >2 were considered hits. Genes were considered as hits if at least two of the four siRNAs were siRNA hits, for at least two phenotypes (cell proliferation, apoptosis or mitotic events) in high β-catenin signaling cells (HuH6, HuH6 + Dox, HuH6shCTNNB1), but not in low β-catenin signaling cells (HuH6shCTNNB1 + Dox). The RZ-score for the best siRNA hits/gene is shownGenes HitsHGSSTRADAFESBRAFPKMYT1
Genes (13): AXIN2, BMP4, CCND1, DUSP6, FGF9, HNF1A, ISM1, LGR5, MMP2, MYC, NKD1, NOTUM, TNFRSF19

Column: 12885_2015_Article_2037.nxml--Unnamed_0
Genes (5): BRAF, FES, HGS, PKMYT1, STRADA
